Gene lists read by software from the paper's tables and supplementary files (Rummagene). Names were converted to human gene symbols, whatever the organism studied; row order is not kept.

Genes (5): C3, RPS5, C4A, PSMD1, C2
Column: v1.xml-Table_4-Observer

Paper: PMC4930829
